Paper: PMC8847992
Source: Rummagene, which extracts columns of genes from supplementary tables. Genes are given as human symbols even where the study used another organism, and not in the table's order.

Column: MOL2-16-982-s003.xlsx-D_-_MassSpec_FC2_DAVID-Gene_names
Caption: = 2 to screen for differences in the transcriptome caused by CD24 deficiency (Table **S4**)  Table S4. RNA seq, 850k DNA methylation array and MSA data  Click here for additional data file
Genes (254): AAR2, ACOX1, ACP1, ACP6, ACSS2, ADRM1, AHNAK, AK1, AKAP8, ANGEL2, ARID1B, ASS1, BAK1, BCCIP, BRWD3, BSCL2, CADM1, CASK, CCS, CD81, CDC20, CDC40, CDC42BPB, CDH1, CDS2, CEP164, CETN2, CHAF1B, CHD8, CIP2A, CIT, CLNS1A, CLTCL1, CPS1, CSNK1D, CTNNA2, CUL2, CYB5A, DERL2, DHDDS, DHRS2, DHX38, DIABLO, DNPH1, DSP, DTYMK, EBP, EI24, EIF1B, ELMO2, ENO2, ERLIN1, ETNK1, EXOC7, FADD, FAH, FASTKD1, FIBP, FMNL2, GABARAPL2, GALK2, GBA1, GGA1, GNB2, GNG12, GRK2, GYS1, H1-0, H1-10, H1-3, H1-4, H2AC11, H2AX, HACL2, HDGFL2, HIGD2A, HMOX2, HNRNPDL, HP1BP3, HS1BP3, HS2ST1, HSPA13, IBA57, IER3IP1, IFT25, IL33R, IMMT, INPP5B, INTS2, INTS6, IRGQ, ITCH, ITGAE, ITSN1, KIF1B, KIF20A, KLC2, KRT2, KTI12, LDB2, LEMD2, LIN28A, LRIG1, MACROD1, MAN2A1, MAP2K3, MAP3K7, MAPK1IP1L, MED15, MED4, MKI67, MRM3, MRPL11, MRPL2, MRPL47, MRPL50, MRPL54, MSI1, MTHFS, MTO1, MYH14, NAF1, NASP, NDUFB3, NDUFS5, NDUFS8, NEFM, NEK9, NELFCD, NFS1, NISCH, NIT1, NME3, NOLC1, OGFOD1, OS9, OSBPL9, PADI2, PARN, PBK, PBRM1, PCK2, PDCD4, PDLIM1, PEF1, PFKFB2, PHACTR4, PHIP, PHPT1, PLEKHO2, PML, POLR1B, POLR2I, POLR3E, POTEE, PPM1H, PPP1R10, PPWD1, PRXL2B, PSME3IP1, PTPRG, PTPRQ, PTRHD1, PUS1, PXN, QRICH1, RAB13, RALGAPB, RBM28, RBM34, RBM7, REEP6, RFC1, RIOX1, RPF1, RPUSD3, RTF2, SBNO1, SCO1, SCYL2, SDCBP, SEC13, SEC61A1, SEC61A2, SEC61G, SEMA4B, SESN2, SH3BGRL, SLC25A12, SLC25A32, SLC35A4, SLC5A6, SLC7A1, SMPDL3B, SNUPN, SNX4, SOAT1, SORBS2, SOX21, SPC24, SPIN1, STK39, STOM, STX5, SUOX, SYAP1, SYN3, TACC3, TBC1D9B, TDP1, TERF2IP, TFAM, THEMIS2, TIMM17A, TK1, TLK2, TMED9, TMEM177, TMEM209, TMEM41A, TNXB, TPM1, TRABD, TRAPPC3, TRAPPC6B, TRIM25, TRMT61A, TTC27, TTF2, TUBGCP3, TXNDC12, TYMS, UBE2C, UBE2J2, UBE3C, UGP2, USP33, USP8, UTP18, UTP3, VIRMA, VPS16, VTN, WDR47, WDR70, WDR74, YBEY, YKT6, ZC3H14, ZCCHC3, ZNF428, ZNF593, ZNF595, ZNF638

Column: MOL2-16-982-s003.xlsx-E_-_850k_array_NCCIT_2102EP-Unnamed_10
Caption: = 2 to screen for differences in the transcriptome caused by CD24 deficiency (Table **S4**)  Table S4. RNA seq, 850k DNA methylation array and MSA data  Click here for additional data file
Genes (75): ABHD16A, ADAMTSL5, AGO1, ANKRD16, ANKRD55, BACH1, CCND2, CD38, CENPA, CEP85L, CHRNE, CHST9, CIPC, CLASRP, CSF1, CYP24A1, DLX4, DNAAF5, DSC3, DTL, FGD6, FLOT1, GLYCTK, GPR160, GPSM3, HMGA2, HYAL3, IER2, ISCU, ISL2, ISLR2, JADE1, KIAA1217, KLHL27, LAMA1, LYPD1, MATR3, MEIS2, MSH5, NBEA, NDUFS6, NKAIN1, NPR3, NPSR1, NR3C1, PCDH10, PCDHB3, PCSK1, PDE4C, PEX3, POLM, PPP1R18, PRKCB, PTGER2, PTPN12, PUF60, RNF180, RNF19B, RPL18A, SEC61A1, SFT2D2, SLC12A9, SLC25A17, SPATA18, TAF1B, THAP1, TMEM217, TNFAIP8L2-SCNM1, TNFSF11, TNRC18, TRPS1, WSCD1, ZEB2, ZNF250, ZNF790

Column: MOL2-16-982-s003.xlsx-E_-_850k_array_NCCIT_2102EP-Unnamed_13
Caption: = 2 to screen for differences in the transcriptome caused by CD24 deficiency (Table **S4**)  Table S4. RNA seq, 850k DNA methylation array and MSA data  Click here for additional data file
Genes (33): ARRDC4, C1orf94, CA7, CACNA2D3, CDCA7, CGAS, CNTFR, COL22A1, ENDOG, EPS8L1, FKBP4, FOXRED1, GAD1, GLIPR2, GLP1R, HSD11B1L, HSPA1A, IGFBP7, IL15, LHX2, LRAT, MMAA, MYOD1, NFATC1, NUDT19, RIMKLB, SLC25A39, TM6SF2, TMPRSS9, TOX2, TRAFD1, ZFP42, ZNF718

Column: MOL2-16-982-s003.xlsx-F_-_NCCIT_5mC_vs_GEX-NCCIT_wt_vs_dCD24; MOL2-16-982-s003.xlsx-F_-_NCCIT_5mC_vs_GEX-Unnamed_8
Caption: = 2 to screen for differences in the transcriptome caused by CD24 deficiency (Table **S4**)  Table S4. RNA seq, 850k DNA methylation array and MSA data  Click here for additional data file
Genes (39): APBB1IP, BNC1, CA3, CA4, CARNS1, CLDN23, CLDN3, CRIP1, EBF2, EID3, FREM3, GALR1, GP1BB, GPR150, HNF1B, HOXA7, HPS3, IDUA, IER3, IRF5, KCNK17, KIF25, MYOD1, OBI1, PCDH10, PKD2L2, PRR18, RAX, RBP7, SOX30, SPAG16, SPATA18, ST8SIA5, SVOPL, TNFSF11, TNFSF12, VAMP5, WNT1, ZNF354C

Column: MOL2-16-982-s001.xlsx-Tabelle1-Gene
Caption: for sodium bisulfite conversion (‘EZ DNA Methylation‐Gold’ Kit; Zymo Research, Freiburg, Germany). See Table **S2**  Table S2. Oligonucleotides used in this study  Click here for additional data file
Genes (25): ACTB, AFP, CD163, CD36, CD6, CDX2, CGB3, CLDN16, GAPDH, GATA2, GATA6, GREM2, HAND1, HOXA11, HOXA4, LIN28A, NANOG, PAX6, PECAM1, PROM1, RARB, RTP4, SOX17, SOX2, TGFB2
